Source: Rummagene, which extracts columns of genes from supplementary tables. Genes are given as human symbols even where the study used another organism, and not in the table's order.

Genes (63): ABCB1 ADRA1A ADRA1B ADRA1D ADRB2 ADRB3 AKR1C1 AKR1C2 AKR1C3 AKT1 AKT2 AR BCHE BMP1 BRD2 CAMK2D CCNB1 CDK2 CDK5 CSNK1D CTSK CYP19A1 DPP4 ESR1 ESR2 FDFT1 FTO GSK3B HSD11B1 HSD17B1 HSD17B2 HSP90B1 HTR2B HTR6 IKBKB INSR KCNJ11 LIMK1 LIPE MAOB MAPK3 MAPK8 MERTK MMP14 MMP2 MMP9 MTNR1B MTOR NR3C1 NR3C2 PDCD4 PGR PIK3CA PIK3CB PIK3CD PIK3CG PLG RXRA SHBG TNF TOP2A TTK VDR
Column: 5577610.f1.docx-1-Target_symbol
Caption: Additional file 1: Table S1: the active compounds of RC. Additional file 2: Table S2: the intersection targets related to RC and PCOS. Additional file 3: Table S3: the molecular docking score. Additional file 4: Table S4: the detailed information about 30 related pathways  Click here for additional data file

Genes (63): ADAM17 ADRA2B AGTR1 AKR1B1 APEX1 BAZ2A CHRNA4 CHRNB2 CNR1 CPT1A CXCR1 CXCR2 CYP11B1 CYP1B1 DAPK1 DHCR7 DRD3 EGFR EPHA7 EPHB2 EPHX1 F2 F3 FAAH GCK HMGCR HNF4A HPGDS HSD11B2 HSP90AA1 HTR2C ITK JAK2 JUN MAP3K14 MDM2 MIF MMP1 MPG MPO MTNR1A NAMPT NEK2 NOS1 NOS2 OPRD1 P2RX7 PDK1 PIK3R1 PNMT PRKCZ PTGS2 RAC1 ROCK1 ROCK2 ROS1 RPS6KB1 SLC18A2 SLC47A2 SLC6A2 TGFBR1 TOP1 WNT3A
Column: 5577610.f1.docx-1-Target_symbol_1

Genes (63): ABL1 ALK APP ATR AURKA AVPR2 AXL BRAF BRD4 BTK CA4 CAPN1 CCND1 CDK4 CDK9 CFD CHEK1 CHEK2 CHRNA2 CHRNA3 CHRNB4 CSF1R CYP11B2 DRD2 EPHA4 EPHX2 ERBB2 FBP1 GABRA1 GLI2 GSTP1 HDAC4 IGF1R IMPDH1 KCNJ1 KDR KIT MAPK1 MAPK14 MET MMP7 NEK1 NEK6 PARP1 PDE11A PLAU PRKACA PRKD1 PSEN1 PSEN2 PSMB8 PTPN1 SELP SERPINA6 SLC22A12 SRC TNNI3 TNNT2 TRAP1 TRPM8 TTR TYR XDH
Column: 5577610.f1.docx-1-Target_symbol_2

Genes (61): ABCC1 ABCC9 ABCG2 ACHE ACVRL1 ADAMTS4 AKR1C4 ANPEP AVPR1A CA7 CCNA2 CCNE1 CDK6 CHRNA6 CHRNB3 CLK1 CRHR1 CTSB CYP2D6 DNM1 DNPEP DRD1 DRD5 DYRK1A EIF2AK3 EPHA5 ERAP2 FAP GABRA2 GPR35 HDAC1 HDAC6 HTR1A HTR2A ILK LIMK2 MAOA MAP4K4 MAPK10 MAPKAPK2 MMP12 MMP13 MMP8 OPRK1 OPRM1 PDE4D PDE5A PER2 PGK1 PRKCA PRKDC PTGS1 PTK2 PTPRS RPS6KA1 SCN1A SCN9A SLC6A3 SLC6A4 SYK TAAR1
Column: 5577610.f1.docx-1-Target_symbol_3

Genes (8): AKT1 AKT2 CDK2 DPP4 DRD2 ESR1 PGR SLC6A4
Column: 5577610.f1.docx-2-S3_Molecular_docking_score_6

Genes (17): ABCB1 ACHE ADRA1A BCHE CDK2 CHEK1 DRD1 DRD2 DRD3 F3 HTR1A OPRK1 OPRM1 PARP1 ROCK2 SLC18A2 SLC6A3
Column: ECAM2021-5577610.nxml--Target_symbol
Caption: 2. Then, different algorithms were used to screen the hub genes, as shown in **Table 3**  The top 10 hub genes ranked with different algorithmsClosenessCHRNA4ACHEPIK3CASLC6A4DRD2PTGS2SLC6A3HTR1AOPRM1

Genes (17): AURKA BRD4 CCNE1 CDK5 CDK9 CHRNA4 DPP4 EGFR F2 HTR2A JAK2 MAPK14 OPRD1 PIK3CA PIK3CG ROCK1 SLC6A4
Column: ECAM2021-5577610.nxml--Target_symbol_1
Caption: 2. Then, different algorithms were used to screen the hub genes, as shown in **Table 3**  The top 10 hub genes ranked with different algorithmsClosenessCHRNA4ACHEPIK3CASLC6A4DRD2PTGS2SLC6A3HTR1AOPRM1

Genes (15): ADRB2 CCNA2 CHEK2 CHRNA3 CHRNB2 CYP19A1 GSK3B KDR MAOB MAPK8 MAPKAPK2 NOS1 PTGS2 RPS6KB1 TAAR1
Column: ECAM2021-5577610.nxml--Target_symbol_2
Caption: 2. Then, different algorithms were used to screen the hub genes, as shown in **Table 3**  The top 10 hub genes ranked with different algorithmsClosenessCHRNA4ACHEPIK3CASLC6A4DRD2PTGS2SLC6A3HTR1AOPRM1

Genes (10): ACHE DRD2 DRD3 HTR1A MAOB MCC OPRM1 SLC18A2 SLC6A3 SLC6A4
Column: ECAM2021-5577610.nxml--Category
Caption: 2. Then, different algorithms were used to screen the hub genes, as shown in **Table 3**  The top 10 hub genes ranked with different algorithmsClosenessCHRNA4ACHEPIK3CASLC6A4DRD2PTGS2SLC6A3HTR1AOPRM1

Genes (10): ACHE CHRNA4 DRD2 EGFR HTR1A OPRM1 PIK3CA SLC18A2 SLC6A3 SLC6A4
Column: ECAM2021-5577610.nxml--Rank_method_in_CytoHubba; ECAM2021-5577610.nxml--Unnamed_2
Caption: 2. Then, different algorithms were used to screen the hub genes, as shown in **Table 3**  The top 10 hub genes ranked with different algorithmsClosenessCHRNA4ACHEPIK3CASLC6A4DRD2PTGS2SLC6A3HTR1AOPRM1

Genes (10): ACHE CHRNA4 DRD2 EGFR HTR1A MAOB OPRM1 SLC18A2 SLC6A3 SLC6A4
Column: ECAM2021-5577610.nxml--Unnamed_3
Caption: 2. Then, different algorithms were used to screen the hub genes, as shown in **Table 3**  The top 10 hub genes ranked with different algorithmsClosenessCHRNA4ACHEPIK3CASLC6A4DRD2PTGS2SLC6A3HTR1AOPRM1

Genes (9): ACHE CHRNA4 DRD2 HTR1A OPRM1 PIK3CA PTGS2 SLC6A3 SLC6A4
Column: ECAM2021-5577610.nxml--Unnamed_4
Caption: 2. Then, different algorithms were used to screen the hub genes, as shown in **Table 3**  The top 10 hub genes ranked with different algorithmsClosenessCHRNA4ACHEPIK3CASLC6A4DRD2PTGS2SLC6A3HTR1AOPRM1

Paper: PMC8282388
